Paper: PMC13676498
Gene lists read by software from the paper's tables and supplementary files (Rummagene). Names were converted to human gene symbols, whatever the organism studied; row order is not kept.

Column: v1.xml-Table_3-Target
Genes (5): CHEK1, ATR, WEE1, BRD4, TP53
